Paper: PMC7309952
Source: Rummagene, which extracts columns of genes from supplementary tables. Genes are given as human symbols even where the study used another organism, and not in the table's order.

Column: CPR-53-e12826-s011.docx-1-Name
Caption: modification ChIP‐seq datasets from gynaecologic tumour samples, including EP300, TEAD4, H3K4me1 and H3K27ac (Table **S1**)  Table S1‐S3  Click here for additional data file
Genes (15): BAD, BAK1, BAX, BBC3, BCL2, BCL2L1, BCL2L11, BCL2L2, BID, BIK, BMF, BOK, HRK, MCL1, PMAIP1
